Gene lists read by software from the paper's tables and supplementary files (Rummagene). Names were converted to human gene symbols, whatever the organism studied; row order is not kept.

Genes (11): CCDC88C, DKK1, DKK4, HECW1, ITPR3, PSMB3, PSMC3, PSME4, TFF2, TLE4, WNT9B
Column: main.nxml--Gene
Caption: DKK1, DKK4, HECW1, ITPR3, PSMB3, PSMC3, PSME4, RNF43, TLE4, and WNT9B (Fig. S1 and **Table 1**)  Gene-based burden analysis for the 10 potential SP predisposing genes identified in this study. Numbers in bold indicate statistically significant resultsn/total alleles (%)CCDC88CSPValidation-SPValidation-APMeta-analysisTOTAL SPTOTAL PolyposisDKK1DKK4HECW1ITPR3PSMB3PSMC3PSME4TLE4WNT9B

Genes (15): ACTR5, ALKBH3, ATR, BRCA1, BRCA2, BRIP1, CLSPN, COPS3, ELL, EP300, ERCC2, ERCC4, ERCC6, FANCA, FEN1
Column: mmc1.pdf-12-Unnamed_0
Caption: Multimedia component 1

Genes (17): APC, CBY1, CCDC88C, CREBBP, CTBP2, DKK1, DKK4, DVL2, EP300, FZD7, HECW1, ITPR2, ITPR3, LGR6, LRP5, LRP6, NFATC1
Column: mmc1.pdf-17-Unnamed_0
Caption: Multimedia component 1

Genes (16): PLCB3, PRICKLE1, PRKG1, PSMB3, PSMC3, PSMD11, PSME4, RNF43, SMARCA4, TLE4, TNKS2, TNRC6C, VPS35, WNT11, WNT2, WNT9B
Column: mmc1.pdf-18-PLCB2
Caption: Multimedia component 1

Genes (6): CCDC88C, DKK1, DKK4, HECW1, ITPR3, PSMB3
Column: mmc1.pdf-20-Unnamed_0
Caption: Multimedia component 1

Paper: PMC10308148
